Paper: PMC1199589
Gene lists read by software from the paper's tables and supplementary files (Rummagene). Names were converted to human gene symbols, whatever the organism studied; row order is not kept.

Column: 1471-2407-5-78.nxml--Unnamed_0
Caption: in cisplatin resistance in tumor-derived cells from 13 breast and 7 ovarian tumors (Table **8**)  Relative expression of mRNA levels in tumor samples after ex vivo exposure to cisplatin. The IC50 concentrations for the samples tested are shown for each drug (median and range). The p values have been calculated using non-parametric statistics, in detail the Wilcoxon matched pairs test. On statistical advice, we chose not to use a Bonferroni's correction, but it should be noted that some technically statistically significant results could have arisen by chanceTarget geneATP7BERCC1MGMTMLH1MSH2MSH6MTII
Genes (6): MLH1, MGMT, ERCC1, MSH6, MSH2, ATP7B
